Source: Rummagene, which extracts columns of genes from supplementary tables. Genes are given as human symbols even where the study used another organism, and not in the table's order.

Genes (582): A2M ABCA10 ABCA6 ABI3BP ABL1 ACSM3 ACTA2 ACTG1 ACTN1 ADAM12 ADAMTS1 ADH1B ADIPOR2 AEBP2 AFF1 AGAP1 AK1 AKAP13 AKT3 ALKBH7 ANK3 ANKHD1 ANKRD10 ANKRD12 ANKRD17 AOPEP APBB2 APOE APPL1 ARGLU1 ARHGAP10 ARHGAP6 ARHGEF12 ARHGEF7 ARID1A ARID1B ARID5B ARIH1 ARL15 ASAP1 ASH1L ATF7IP ATG7 ATM ATP5MG ATP5PO ATRAID ATXN1 AUTS2 B2M BAMBI BAZ2B BBS9 BCAS3 BCL2 BCL6 BEX3 BGN BICC1 BIRC6 BMPR2 BNC2 BNIP3L BRD10 BST2 BTBD9 BTF3 C19orf53 C3 C7 CALCRL CAMK2D CAV2 CBLB CCN2 CCND3 CCNG1 CD46 CD74 CDC42 CDC42BPA CDK13 CDK14 CDKAL1 CDKN1C CEBPD CELF2 CEP350 CFD CFLAR CHCHD2 CHD2 CHD9 CHPF CLASP2 CLDN5 CLIC4 CLU CNN2 CNTN1 COL4A1 COL4A2 COMMD6 COX4I1 COX6C COX7C CPM CRIM1 CRIP1 CRIP2 CSNK2A1 CTBP2 CTNNA3 CUTA CXCL12 DAPK1 DDIT4 DDX5 DEPP1 DIAPH2 DIP2C DLC1 DLG2 DMAC1 DMD DOCK1 DOCK9 DPYD DST DUSP1 DYRK1A EBF1 EEF1G EFEMP1 EGFR EGLN1 EHBP1 EIF4G3 ELF2 ELMO1 EMP3 ENOX1 ENPP2 EPAS1 EPC1 EPS8 ERC1 ESR1 ESYT2 EXOC4 EXOC6B EXT1 FAF1 FAU FBXL7 FCHSD2 FGF7 FHIT FKBP5 FNDC3B FOXN3 FOXO3 FOXP1 FTO FYN GAB1 GAB2 GABARAP GATM GLIS3 GNAQ GPATCH8 GPC6 GPHN GPNMB GPX3 GPX4 GSE1 GSN GSTM5 GSTO1 H3-3B HERC1 HERC2 HERC4 HIBADH HINT1 HIPK3 HLA-A HLA-B HLA-C HLA-DRA HLA-DRB1 HLA-E HMOX1 HNRNPA1L3 HNRNPC HNRNPD HSP90AB1 IFI16 IFI27 IFI27L2 IGBP1 IGF1R IGF2R IGFBP2 IGFBP6 IGFBP7 IL6ST IMMP2L IMPDH2 INPP4B INSR IRS2 ISCU ISLR ITFG1 ITGB5 ITPR1 ITPR2 JAG1 JAK1 JMJD1C KANSL1 KCNT2 KCTD12 KDM2A KDM6A KLF6 KLF9 KMT2C KMT2E LAMA2 LARGE1 LATS1 LDB2 LDHB LEFTY2 LEPR LGALS1 LHFPL2 LHFPL6 LIFR LIMS1 LPP LRBA LRMDA LRRFIP1 LSAMP LSM7 LTBP1 LTBP4 MACF1 MACROD2 MAGED2 MAGI1 MAGI2 MAMDC2 MAML2 MAML3 MAP3K5 MAP4K4 MAPK10 MARCKSL1 MBD5 MBNL1 MCC MDK MED13L MEF2A MEF2C MEIS1 MEIS2 MIF MITF MKLN1 MLLT10 MPST MRPS21 MRPS24 MRTFA MT-ND4L MUSTN1 MYH11 MYH9 MYO1D MYO9A N4BP2L2 NAALADL2 NAV3 NBL1 NCOA1 NDRG1 NEGR1 NEK7 NENF NF1 NFAT5 NFIA NFIB NID1 NKTR NLGN4X NPM1 NR3C1 NRP1 NSMCE2 NUPR1 OGA OGT PAN3 PAPSS2 PARD3 PARD3B PARK7 PBRM1 PBX1 PBX3 PDCD4 PDGFRA PDK4 PDLIM5 PEAK1 PFDN5 PHACTR2 PHF14 PHIP PHPT1 PICALM PID1 PIK3C2A PLA2G5 PLAAT3 PLCL1 PLEKHA5 PLS3 PLSCR4 PLXDC2 POLR2I POLR2J PPP1CB PPP1R12A PPP1R12B PPP3CA PRDX2 PRDX6 PRELP PRH1 PRKCA PRKCH PRKG1 PRKN PRPS2 PRRC2C PRSS23 PTEN PTK2 PTPN12 PTPRG PTPRK PTPRM RABGAP1 RACK1 RAD51B RAF1 RALGAPA1 RANBP9 RARRES2 RASAL2 RB1CC1 RBL2 RBM26 RBM39 RBM6 RBMS3 RBP1 RBPJ RBPMS RCAN2 RERE RERG RERGL RGS5 RHOB RICTOR RIN2 ROCK1 RORA RPL10 RPL10A RPL11 RPL12 RPL13A RPL14 RPL15 RPL17 RPL18 RPL18A RPL19 RPL21 RPL23 RPL23A RPL24 RPL26 RPL27A RPL28 RPL29 RPL3 RPL30 RPL31 RPL32 RPL34 RPL35 RPL35A RPL36 RPL36A RPL36AL RPL37 RPL37A RPL38 RPL39 RPL41 RPL5 RPL6 RPL7 RPL7A RPL8 RPL9 RPLP1 RPLP2 RPS10 RPS10-NUDT3 RPS12 RPS13 RPS14 RPS15 RPS15A RPS16 RPS17 RPS18 RPS19 RPS2 RPS20 RPS21 RPS23 RPS24 RPS25 RPS27 RPS27A RPS28 RPS3 RPS3A RPS4X RPS5 RPS6 RPS7 RPS8 RPS9 RPSA RSL24D1 RSRP1 RUFY3 S100A10 SAMHD1 SAT1 SAT2 SBF2 SEC61B SEC61G SEM1 SEMA3C SENP6 SENP7 SETBP1 SETD2 SETD5 SF3B5 SFPQ SH3PXD2B SIK3 SKP1 SLC25A17 SLC35F1 SLC38A2 SLC7A2 SLIT3 SMCHD1 SMIM26 SMURF2 SMYD3 SNED1 SNRNP70 SNRPD2 SNX29 SOS1 SOX5 SPARCL1 SPECC1 SPIDR SPINT2 SPOP SPRR2F SPTBN1 SRPK2 SRSF11 SSBP2 STAG1 STAT5B STK3 STMN1 STOM STT3B SUN1 SYNE1 SYNE2 TACC1 TAGLN TBC1D1 TBC1D5 TCF12 TCF4 TGFBR2 TGFBR3 TIMM13 TIMP1 TIMP3 TJP1 TMA7 TMEM258 TMSB10 TNRC6A TNRC6B TOMM7 TP53BP1 TRA2A TRIO TRMT112 TRPM7 TSC22D1 TSHZ2 TTC17 TTC28 TUBB TXNIP UACA UBA52 UBL5 UBR3 UBR5 UCHL1 UFC1 UQCC5 UQCR10 UQCRB USP34 UTRN VPS13B VPS13C VWF WAC WDFY3 WDR83OS WSB1 WWOX WWTR1 XAF1 XRN1 ZBTB16 ZBTB20 ZCCHC7 ZEB2 ZFAND3 ZFPM2 ZFX ZMIZ1 ZMYM2 ZNF148 ZNF207 ZNF521 ZNF609 ZNF638 ZNF644
Column: ACEL-25-e70288-s005.xlsx-DEGs_between_SSSs_and_others-gene

Genes (254): A2M ABCA10 ABCA6 ABCB9 ABI3BP ABL1 ADAM12 ADAMTS1 ADCK5 ADH1B ADIPOR2 AFF1 AKAP13 AKT3 ANK3 ANO2 AOPEP APPL1 ARHGAP10 ARID1B ASAP1 ATF7IP ATG7 ATM ATXN1 AUTS2 BCAS3 BCL2 BCL6 BICC1 BMPR2 BNC2 BNIP3L BRAF C19orf33 C1R C1S C3 C7 CACNA1C CACNB2 CALB2 CALD1 CCND3 CDC42 CDK14 CDKAL1 CELF2 CEP112 CFLAR COL12A1 COL1A2 COL3A1 COL4A2 CRELD1 CRIP1 CSNK2A1 CXCL12 DAPK1 DDX18 DDX19A DLC1 DLG2 DMD DUSP1 EBF1 EFEMP1 EGFR EGLN1 EIF4ENIF1 ENOX1 EPAS1 EPS8 ESR1 EVA1C EZR FGF7 FKBP5 FLT1 FN1 FNDC3B FNIP1 FOXN3 FOXO3 GLB1L2 GLIS3 GNAQ GPC6 GPNMB GPX3 GREB1 GRID1 GSN HDAC8 HERC2 HERC6 HLA-B HNRNPC HNRNPD IFI16 IGFBP7 IMMP2L INPP4B IRS2 ITLN1 ITPR1 ITPR2 JMJD1C KAZN KCNT2 KIAA1328 KMT2C LAMA2 LAMA3 LARGE1 LATS1 LDB2 LDLRAD4 LHFPL6 LIFR LPP LRMDA LSAMP LUM MACF1 MACROD2 MAGI1 MAGI2 MAMDC2 MAML2 MAML3 MAP3K3 MAPK10 MCC MECOM MECP2 MED13L MEIS1 MEIS2 MITF MMP2 MSLN MYH11 MYRIP NAALADL2 NAV3 NDRG1 NEGR1 NF1 NFIA NID1 NLGN4X NMT2 NRF1 NSMCE2 NSRP1 OGT PARD3 PARD3B PBRM1 PBX3 PDCD4 PDGFRA PDK4 PDLIM5 PDZRN4 PEAK1 PFKL PID1 PIK3C2A PLA2R1 PLEKHA5 PPM1D PRKAG2 PRKCA PRKCH PRKG1 PRKN PRPS2 PTEN PTPRG PTPRK PTPRM QSOX1 RAD51B RAF1 RANBP9 RASAL2 RBL2 RBMS3 RBPJ RBPMS RCAN2 RFTN1 RICTOR RIOK3 ROCK1 ROR2 RORA RUFY3 SENP7 SETD5 SH3D19 SH3PXD2B SLC16A3 SLC25A17 SLC38A2 SLPI SMURF2 SMYD3 SNX29 SOS1 SOX5 SPARCL1 SPOCK2 SPOP ST6GAL1 STAT5B TAGLN TENM4 TGFBR2 TIMP3 TMF1 TNRC6A TNRC6B TP53BP1 TRIO TRPM7 TSC22D1 TSHZ2 TTC12 TTC28 TXNIP UPK3B UTRN VPS13B VPS4B VWF WDFY3 WSB1 WWOX XAF1 YTHDF1 ZBTB16 ZBTB20 ZFAT ZFPM2 ZFX ZMIZ1 ZMYM2 ZNF207 ZNF521 ZNF609 ZNF638
Column: ACEL-25-e70288-s005.xlsx-SSS-upregulated_DEGs-gene

Genes (313): ABCA6 ABCC4 ACTA2 ADAM12 ADAM33 ADAMTS16 ADAMTS5 ADAMTSL1 ADAMTSL3 ADGRL3 ADIRF AFF3 AGBL1 AGBL4 ALDH1A2 ALDH7A1 ANGPTL1 ANKS1B ANO2 ARHGAP26 ARL15 ASIC2 ASTN2 ATAD2 ATG7 ATP10A ATP8A2 ATP8B1 ATXN1 AUTS2 B2M BICC1 BNC2 C3 CACNA1A CACNA1C CACNA2D3 CACNB2 CADM2 CADPS CALN1 CARMIL1 CCSER1 CD74 CDH12 CDH13 CDH18 CDH4 CECR2 CEP135 CFD CHODL CHRM3 CLDN5 CNBD1 CNN1 CNTLN CNTN4 CNTN5 CNTNAP2 CNTNAP5 COL1A1 COL21A1 COL25A1 CPNE4 CPXM2 CREB5 CRIP1 CRISPLD2 CSMD1 CSMD2 CSMD3 CTNNA2 CTNND2 CYP20A1 CYP27A1 DCC DCLK1 DCN DEPTOR DES DGKB DGKG DIAPH2 DIAPH3 DLC1 DLG2 DLGAP1 DLGAP2 DMD DNAH3 DNAH9 DOCK3 DOCK4 DPP10 DPP6 DSCAM DTNA EBF1 EGLN3 EHBP1 EIF2AK2 EIF4G3 ENTPD1 EPHA6 ERBB4 ERC1 ERC2 ESRRG ETV6 EVA1C EYS FAT3 FMN1 FOXP1 FRMD4A FRMD5 FRMPD4 FSTL5 FYN GALNT18 GALNTL6 GCLC GLIS3 GPC5 GREB1L GRID2 GRK4 GRM8 HDAC9 HECW1 HIP1 HLA-A HMGCS2 HRH1 IGF1 IGFBP4 IL1RAPL1 IL1RAPL2 IMMP2L INMT INPP4B INSR ITGA11 ITPR1 ITPR2 JAZF1 KALRN KAZN KCNAB1 KCNIP4 KCTD1 KIF26B LAMA2 LDB2 LDLRAD4 LONRF2 LRMDA LRP1B LRRC4C LRRTM4 LSAMP LUM LUZP2 MACROD2 MAGI1 MAGI2 MAMDC2 MAML2 MAP3K15 MBP MCC MCTP1 MDGA2 MITF MT-ND1 MYH11 MYL9 MYO1E MYO3B MYOF MYOM1 NALF1 NAV3 NCKAP5 NEBL NEGR1 NELL1 NF1 NFIA NGF NKAIN2 NPAS3 NR6A1 NRG1 NRG3 NRXN1 NRXN3 NSD2 NTN1 NTRK3 OMD OPHN1 OSBPL10 PATJ PBX3 PCDH11X PCDH15 PCDH7 PCSK5 PDE11A PDE4D PDZD2 PDZRN4 PEBP4 PGR PI16 PITPNC1 PLCB1 PLCB4 PLCL1 PLCXD3 PLD5 PLEKHA5 PODN PPP2R2B PPP3CA PRKG1 PRKN PRLR PRMT9 PTPRD PTPRG PTPRT PXK RAD51B RBFOX1 RBM47 RELN RERG REV3L RGS22 RGS6 ROBO1 ROR2 RORA RPL18A RPS28 SASH1 SCAI SEMA3A SEMA3B SERPINE1 SETBP1 SGCD SGCZ SH3RF3 SHANK2 SHISA6 SIPA1L1 SLC8A1 SLIT3 SMYD3 SNTG1 SORBS1 SORBS2 SOX5 SOX6 SSH2 STIM1 STPG2 STX8 SUGCT TAGLN TECR TENM2 TENM3 TENM4 TENT5A THSD4 THSD7B TIAM1 TMEM132D TMEM255A TMOD1 TMSB10 TMTC1 TNIK TOX TP63 TPSAB1 TPSB2 TRHDE TVP23A ULK4 UNC13C UNC5C UNC79 USH2A VAMP2 VIPR2 VPS35L WNT2B WWOX ZBTB20 ZBTB7C ZFAND3 ZFHX3 ZFPM2 ZNF385D ZNF638 ZNF69 ZSWIM5
Column: ACEL-25-e70288-s006.xlsx-Age-12-Gene

Genes (252): A2M ACSM3 ACTA2 ADAM12 ADIPOR2 ADIRF ADTRP AEBP1 AFF3 AGAP1 AGBL1 AKAP13 AMHR2 ANK3 APBB2 APOC1 APOE AQP1 ARHGAP10 ARHGAP6 ARHGEF3 ARL15 ASZ1 ATRNL1 ATXN1 ATXN7L1 AUTS2 BGN BNC2 BTBD9 CA4 CACNA1C CACNA2D3 CACNB2 CADPS2 CAMK1D CBLB CCBE1 CCDC178 CCL14 CCN2 CCNP CD74 CFAP65 CIB1 CLDN5 CLEC4C CLSTN2 CNTNAP2 COL1A1 COL1A2 COL3A1 CRIP1 CTNNA3 CYP11A1 CYP17A1 DENND1A DENND2A DENND5B DHCR24 DHRS3 DISC1 DLG2 DLK1 DMD DOCK1 DOCK4 DOCK6 EBF1 ECE1 EFNA1 EHD4 ELK3 EMILIN1 ENPP2 EPN2 ETHE1 EXOC4 EXT1 FARS2 FBLN5 FBXL7 FBXO2 FDX1 FHIT FOS FRMD4A FRMD4B FRY FTO GALNT17 GLIS3 GPHN GRAMD1B GREM1 GRXCR1 GSTA1 HAPLN2 HBA1 HBA2 HBB HBG2 HLA-B HOPX HSPA1A IGFBP3 IGFBP6 IL16 IL1RAPL1 IMMP2L INHA INVS ISG15 ITGB5 JAZF1 JPH3 KALRN KAT8 KAZN KCND2 KCNIP4 KCNMA1 KIAA1217 KRTAP5-11 LARGE1 LCOR LDB2 LEFTY2 LINGO2 LRMDA LSAMP MACROD2 MAGI1 MAGI2 MAML2 MAML3 MARK4 MAST4 MGP MRC2 MSI2 MT-ATP6 MT-CO1 MT-CO2 MT-CO3 MT-CYB MT-ND1 MT-ND2 MT-ND3 MT-ND4 MTFR2 MUSTN1 MUTYH MYOCOS NAALADL2 NALF1 NAV3 NBEA NEURL1B NLGN1 NPAS3 NPY NSD1 NT5DC2 NTM NYNRIN OTX2 PARD3B PATJ PBK PBX3 PCDH7 PDE7B PDGFA PDZD2 PITPNC1 PLCL1 PLXDC2 PLXNC1 PNOC PPOX PRH1 PRKCA PRKG1 PRKN PSD3 PTPRD PTPRG PTPRK PTPRM RABGAP1L RAD51B RBFOX1 RCAN2 RERGL RGS6 RHOD ROBO1 ROBO2 ROS1 RPS14 RUNX1 S100A13 S100A4 SCARB1 SDK1 SELENOO SEMA3B SEMA3E SGCD SIPA1L1 SIPA1L2 SIPA1L3 SLC1A5 SLIT3 SLITRK4 SMG6 SMYD3 SNX29 SOBP SOX5 SPARCL1 STAG1 STAR STK25 SYT1 TAGLN TCIRG1 TENM4 TGFA TIAM2 TIMP3 TM7SF2 TNRC6B TOX2 TPRA1 TSHZ2 TSHZ3 TTC28 TXNIP UBE2E2 UHRF1 UTRN VPS13B VWF WDR83OS WWOX ZAN ZBTB16 ZBTB20 ZFHX3 ZFPM2
Column: ACEL-25-e70288-s006.xlsx-Age-32-Gene

Genes (204): A2M ABR ABTB3 ACTA2 ADAM29 ADGRL3 AEBP1 AFF3 ASIC2 ATG7 ATP2B2 ATXN1 AUTS2 B2M BARX2 BAZ2B BGN BICD1 BLK BMPR2 BNC2 BTBD9 C16orf96 C7 CACNB2 CALD1 CAMK2B CCBE1 CCL21 CELF2 CES5A CFAP96 CLDN5 CLIC4 CNTNAP2 COL1A1 COL1A2 COL2A1 CPXM2 CREB5 CRIP1 CRIP2 CTIF CTNNA3 DENND5B DHRS3 DIAPH2 DLG2 DLGAP2 DMD DNAH3 EDIL3 EFCAB8 EHBP1 EMILIN1 EXOC6B EXT1 FABP4 FAF1 FBXL7 FCHSD2 FGF14 FHIT FNDC3B FOXP1 FRMD4B GAD1 GALNT17 GAS6 GNAQ GPC6 GSE1 GSN GUCA1A H1-8 HBA1 HBA2 HBB HIP1 HLA-B HOOK3 HOXA7 HRC HTRA1 IFI27 IGFBP3 IL18 INA INSR ISG15 ITGB5 ITLN1 JAG2 JPH2 KANK2 KAZN KIRREL3 LARGE1 LIMCH1 LMOD3 LPP LRRN4 LUC7L MAGI2 MAML2 MAML3 MAST4 MATN2 MGP MND1 MRC2 MSI2 MT-ATP6 MT-CO1 MT-CO3 MT-CYB MT-ND1 MT-ND2 MT-ND3 MT-ND4 MT-ND5 MT-ND6 MYH11 MYO10 MYO15B MYO9A NAALADL2 NAV3 NBL1 NDRG4 NLRP7 NTRK1 OTOGL PAGE4 PARD3 PARD3B PCCA PCDH11X PDGFD PDLIM5 PDZD2 PLXDC2 PPARGC1A PPM1E PPP1R12B PRKCA PRKG1 PRKN PTPRD PTPRG PTPRR PTPRT PYGB RAD51B RASGRF2 RBFOX1 RBFOX3 RBMS3 RCAN2 RECK ROBO2 RORA RPGRIP1 RUNX1 RYR2 SEMA3B SFRP1 SFRP4 SGCD SIK3 SLC30A8 SMG6 SNCAIP SORBS2 SOX4 SOX5 SPARCL1 SPECC1 STK32B SYNPO SYT1 TAGLN TDRD5 TDRKH TENM4 TIMP1 TIMP3 TMPRSS12 TNRC6A TNRC6B TPO TRABD2A TSHZ2 TSPAN1 TSPAN2 TTC28 TXNIP USP22 VAT1L VWF ZBTB20 ZFHX3 ZFPM2 ZNF609
Column: ACEL-25-e70288-s006.xlsx-Age-34-Gene

Genes (284): A2M ACTA2 ADAM12 ADAMTS16 ADAMTS17 ADAMTSL1 ADGRL3 AEBP1 AFF3 AGAP1 ALOX15 ANGPTL4 ANK3 ANXA8 APOC1 APOE AQP9 ARHGAP10 ARHGAP26 ARHGAP6 ARL15 ASAP1 ATXN1 AUTS2 AVPR2 B2M BBS9 BCHE BGN BNC2 BTBD9 C19orf33 C1QB C3 C7 CACNA1C CACNA2D3 CACNB2 CADM3 CALB2 CAMK1D CCBE1 CCDC178 CCL21 CCN2 CD34 CD74 CD79A CD81 CDC25C CDH13 CHRM3 CHSY3 CLDN5 CNNM2 CNTN4 CNTNAP2 COL1A1 COL1A2 COL3A1 COL9A3 COQ4 CPB1 CPM CRIM1 CRIP1 CRIP2 CSMD1 CTNNA3 CTSB CTSD CYP7B1 DEPP1 DHRS3 DISC1 DLC1 DLG2 DLGAP1 DLK1 DMD DNAJC22 DOCK4 DOK7 EBF1 ENOX1 ENPP2 EPHA6 ETV6 EVA1B EVPL EXOC6 EXT1 FABP4 FBXL7 FHIT FHL5 FKBP2 FKBP5 FRMD4A FRMD4B FRY FTL GAA GADD45B GALNT17 GCHFR GIP GLIS3 GPC6 GPHN GPNMB GRAMD1B GREB1L GRID2 GSTA1 GUCY1A2 HLA-B HLA-DRB1 HOXA5 HS3ST2 HSP90AB1 IFI27 IGFBP3 IGFBP6 IGFBP7 IGSF9 IL1RAPL1 IL33R IMMP2L INMT INPP4B INSL3 ISG15 ITLN1 JCHAIN KALRN KAZN KCNAB1 KCND2 KCNE1 KCNIP1 KCNIP4 KCNMA1 KCNMB2 KLF14 KLK5 KLK8 LAMA2 LARGE1 LDB2 LDLRAD4 LGALS1 LGALS2 LHFPL6 LIFR LRMDA LRRN4 LSAMP LUC7L MACROD2 MAGI1 MAGI2 MAMDC2 MAML2 MAML3 MAP3K15 MECOM MGLL MGP MITF MMP10 MMRN1 MRC2 MRPL40 MSLN MT-ATP6 MUSTN1 MYO1E MYRIP NAALADL2 NALF1 NAT14 NAV2 NAV3 NBL1 NCKIPSD NEGR1 NGFR NIBAN1 NLGN1 NPAS3 NRG3 NT5DC2 NTHL1 PAGE4 PAMR1 PARD3B PBX3 PCSK5 PDE10A PDE1A PDE3A PDLIM1 PDZRN3 PDZRN4 PHPT1 PLCB1 PLCB4 PLCL1 PLCXD3 PLXDC2 PPP3CA PRKG1 PRKN PRPS2 PTPRB PTPRG PTPRM RAD51B RAMP1 RAPGEF5 RASAL2 RBFOX1 RCAN2 RERGL RGS6 ROR1 RORA RUNX1 RYR2 S100A4 SCNN1G SDK1 SETBP1 SFRP2 SFRP4 SGCD SGCZ SH3RF3 SIPA1L3 SLC24A3 SLC7A11 SLC8A1 SLIT3 SLPI SMYD3 SORBS1 SOX5 SPARCL1 ST6GALNAC3 STARD13 STMN2 SYNPO SYT1 TAFA2 TAGLN TCIRG1 TENM4 TEX264 THSD4 THSD7A TIAM1 TIMP3 TMEM151A TMTC2 TPSB2 TRPM3 TRPS1 TSHZ2 TTC28 TYROBP UNC5C UPK3B UTRN VAV3 VCAN VWF WWOX ZBED2 ZBTB16 ZBTB20 ZBTB7C ZFHX3 ZFPM2
Column: ACEL-25-e70288-s006.xlsx-Age-42-Gene

Paper: PMC12740089 (part 10 of 10)
